Paper: PMC7341065
Source: Rummagene, which extracts columns of genes from supplementary tables. Genes are given as human symbols even where the study used another organism, and not in the table's order.

Column: main.nxml--Hugo_Symbol
Genes (53): AHNAK, AHNAK2, AKT2, ANK3, ARID1A, ARID3A, CASKIN1, CDC27, CDK12, CELSR3, CTNNB1, DMRTB1, DSP, DSPP, DST, ERBB2, EVPL, EYA2, FLG, FLG2, HELZ2, HRNR, KRAS, KRT1, KRT10, KRT5, LAMA5, LRP1B, MAGEE1, MAPK1, MAPK8IP2, MINK1, MSH3, MUC17, MUC19, MUC4, NEURL1B, OBSCN, PIK3CA, PLEC, PPP2R1A, PTPRN2, RPTN, SHROOM3, SPTA1, SPTB, SPTBN2, SPTBN4, TCHH, UNC13B, VASP, XPO6, ZNF717

Column: mmc1.xlsx-Stable1-Table_S1_The_mutations_in_previously_reported_hotspot_OCCC_gene
Genes (7): ARID1A, ARID1B, KRAS, PIK3CA, PIK3R1, PPP2R1A, PTEN

Column: mmc1.xlsx-Stable4-Table_S4_Genes_were_classified_as_drivers_by_ActiveDriver
Genes (5): AHNAK, DIDO1, GRM3, KCNJ12, PRKCD

Column: mmc1.xlsx-Stable5-Table_S5_Genes_were_classified_as_drivers_by_MutSigCV
Genes (8): ARID1A, ARID3A, ASCL1, FLG2, KRTAP12-2, MAGEE1, MUC4, TCHH

Column: mmc1.xlsx-Stable6-Table_S6_Genes_were_classified_as_drivers_by_MuSic
Genes (18): AHNAK2, ARID1A, ARID3A, CDC27, DSPP, FLG, FLG2, GAGE12J, MAGEE1, MUC17, MUC4, MUCL3, NEURL1B, PIK3CA, PLEC, TCHH, ZNF208, ZNF717

Column: mmc1.xlsx-Stable7-Table_S7_Genes_were_classified_as_drivers_by_OncodriverClust
Genes (23): B3GNT9, BPNT2, CDHR2, CTNNB1, DST, EGLN2, FAM53C, GAGE12J, GAS2L1, GRM3, IGFN1, KMT2C, LCE1D, LILRA1, MADD, MAGEE1, MAP3K10, MUC12, MUC17, PPP2R1A, RRAS2, VEZF1, ZNF208

Column: mmc1.xlsx-STable8-Table_S8_The_list_of_target_sequencing_genes
Genes (54): AHNAK, AHNAK2, AKT2, ANK3, ARID1A, ARID3A, CASKIN1, CDC27, CDK12, CELSR3, CTNNB1, DMRTB1, DSP, DSPP, DST, ERBB2, EVPL, EYA2, FLG, FLG2, HELZ2, HRNR, KRT1, KRT10, KRT5, KRTAP5-2, LAMA5, LRP1B, MAGEE1, MAPK1, MAPK8IP2, MINK1, MSH3, MUC17, MUC19, MUC4, NEURL1B, OBSCN, PIK3CA, PLEC, PPP2R1A, PTPRN2, RPTN, SHROOM3, SPTA1, SPTB, SPTBN2, SPTBN4, TCHH, UNC13B, VASP, WWP2, XPO6, ZNF717
